Paper: PMC9706131
Gene lists read by software from the paper's tables and supplementary files (Rummagene). Names were converted to human gene symbols, whatever the organism studied; row order is not kept.

Column: main.nxml--Variables
Caption: We present the results of the unit root tests in **Table 2**  Panel unit root testsLLCCO2YTOPFDIRERFDURBIND
Genes (5): C2 CCDC80 ELP1 IK THOP1
